Paper: PMC12127631 (part 12 of 12)
Gene lists read by software from the paper's tables and supplementary files (Rummagene). Names were converted to human gene symbols, whatever the organism studied; row order is not kept.

Column: mmc3.xlsx-18-gene
Genes (775): SORL1, MCUB, CAMK4, LONP1, GDI1, EPC1, ARIH1, BICDL1, DYM, FOXO1, CDC42SE2, PTPRC, ZFPM2, PREX1, SGMS1, RNF216, RFFL, NEK1, STAT3, PAN3, SMG6, FOXJ3, FAM13B, MAN2A1, AUTS2, UTY, CEP250, RBPJ, FAM117A, CHST11, BBS9, CHIC1, TNKS, CCSER2, COG5, KDM2B, GLS, HIVEP2, DOCK9, PAG1, PHACTR2, PARP8, ZMYND8, CASP8, IFI44, ATP11C, ATE1, CD247, MECP2, TGFBR2, KDM2A, ADGRE5, TMEM131L, SCAF11, FAM120B, RNF19A, ANKH, ARID2, ARHGEF1, EZR, PGGHG, AOAH, TSPAN14, C1orf21, TUBGCP3, ARHGAP35, SRSF11, PYHIN1, ANKRD17, NIBAN1, TRANK1, GLG1, APBB1IP, CFLAR, SLC20A2, HERC6, CUX1, PNISR, EHMT1, ZCCHC7, OAZ2, HERC4, CREBBP, GOLGA4, SIDT1, MT-CYB, OSBPL8, STAT4, COP1, TRAPPC9, RBM26, LRRC8D, KLHL24, PPM1B, TBPL1, ATF7IP, MDN1, ARB2A, PDE3B, NFATC2, LRCH3, MBNL1, UBR3, TCF7, VPS13C, SLC25A13, SSH2, DNM2, ENTPD4, UBAC2, EPC2, PCGF5, GARRE1, ATXN1, AGO2, EEIG2, HDAC7, NCK2, SFI1, LMBRD1, BID, KPNA1, SNED1, CBLB, HHAT, TTC39C, PDCD4, TBC1D19, EEIG1, VRK3, AAK1, PKN2, MAML2, SEMA4D, TTC3, RASA2, PPP2R5C, CNOT6L, ZER1, ODF2L, NUDCD3, SERGEF, NOL4L, PPP3CC, CDC14A, ELAPOR2, NR3C1, NPIPB5, FTO, RELCH, PCF11, SENP6, PRKAG2, FOXN3, XPR1, TPK1, KTN1, MYCBP2, GCC2, GATAD2B, PIAS1, PCNX1, PLEKHA1, ABCA5, ARHGEF18, VAMP2, SNX13, WDPCP, TADA2A, CBX7, SCAPER, TPD52, SIRT2, ATM, ROCK1, MGAT4A, DCLRE1C, ANKRD13C, ZBTB20, ZEB1, TIAM2, OXNAD1, SCML4, KMT2E, UBR1, TCP11L2, PELI2, MSI2, BDP1, ABLIM1, ELMO1, ALG13, CNST, GPATCH8, RUNX2, CREBRF, FOXP1, TBCD, ZC3HAV1, PITPNC1, ADCY3, WWOX, CEP85L, BPTF, EMB, BTBD9, YTHDC1, LPIN2, ATP8A1, MRTFA, AKT3, DDX17, PARP11, UVRAG, ACOT9, ASH1L, MGA, ULK4, EPB41, SENP7, FNBP1, TMED8, IKZF3, LEPROTL1, MORC3, SMCHD1, DDX60L, ANKRD36C, STN1, SMARCA2, SKI, STAG1, NLRC5, TRRAP, NCOA3, CYFIP2, ADARB2, PHF12, PRORP, KAT6A, ATP11B, REV1, TNRC6B, STRN3, DESI2, CDKN1B, PBXIP1, BICD1, GTF2H1, KDM5D, WDR26, LENG8, MAPK8IP3, ATP2B4, KDM7A, SH3KBP1, IQGAP2, TBL1XR1, FAAH2, IMMP2L, AHNAK, ZHX2, RUNX1, LMBR1, PACS1, PGGT1B, AGPAT4, RFTN1, PPP2R5E, DOCK11, NR2C2, IL7R, KDM6A, KAT6B, XPO1, ARGLU1, PRKCB, FKBP5, PUM2, TAF3, SKAP1, AGTPBP1, ATAD2B, PIK3IP1, ZNF407, SPTBN1, AFAP1, JMY, PPCDC, CHD2, RBM6, MARK3, OFD1, ADAM10, CEP350, SNX9, FBXL17, EPHA4, CD5, MED13, KLF12, TBC1D22A, TBL1X, BCAS3, TRMU, USP25, WSB1, ENOX2, CFAP44, CPT1A, SLC30A7, BLTP1, MKLN1, LYST, BACH2, SOS2, PCED1B, VPS13D, DNAJC11, ATXN7, ASXL2, R3HDM2, ARHGAP26, PDE7A, GALNT10, MAP4, FAM53B, FARSB, JAK1, ANKRD12, POT1, PRKCQ, LNPK, ARHGAP15, HECA, GLCCI1, TNIK, NCOA2, PCM1, CLASRP, XPC, IKZF2, RERE, UST, PMEPA1, ATF6, AMMECR1, PDE8A, GNG2, ARAP2, ZNF644, STAG2, CNOT10, CLASP2, WIPF1, ATXN7L1, ZNF44, ZNF638, MT-ND3, DOCK2, ACYP2, MT-ND2, SMURF1, ADK, FNIP1, MPP7, DOCK8, PPP6R3, ZNF83, WWP1, EIPR1, CATSPERB, BMAL1, DLG1, BRD4, MAP4K5, PSME4, MBD5, ZSWIM6, CCL2, MBP, SRPK2, TNRC6A, SPOCK2, GSK3B, DPYD, IL21R, SCAF8, TCF20, S100PBP, ZNF148, IKZF1, NR3C2, RB1CC1, KMT2C, ZNF91, PHIP, FRYL, ABCC1, DOCK10, RALGAPA2, OGT, RPS6KA2, PTK2B, SPPL3, FBXL20, PHF3, CORO7, CYRIB, TTL, LDLRAD4, MED1, SMURF2, MBTD1, MLLT3, HERC3, PPP1R13B, GBF1, DYRK1A, VOPP1, NCOA1, CCNY, PRR5L, ETS1, TSC22D1, BMPR2, ODF2, RASSF3, DCPS, NEK7, SUCLG2, MIMS1, TMEM245, SMG1, LRBA, FCHSD2, STK4, ITSN2, EVA1C, MON2, SESN3, BRWD1, FASTKD2, BABAM2, STK17A, HDAC4, CCDC7, ITPKB, DNAJC1, PLCB1, SYNE2, NBAS, SYNE1, FARP2, HIVEP3, KDM4C, RBMS1, SPATA13, CNOT4, RESF1, PHF21A, ARRDC5, USP3, SIK3, RAB11FIP3, RREB1, ZBTB25, UBE2K, ITK, VPS26B, STK38, PRKCE, PLGRKT, CD44, TNFAIP3, PCMTD1, MBNL2, SLC44A2, CYTH1, GALNT11, IFI44L, HPS3, PDS5B, ITCH, CCDC92, SND1, XKR6, PSPC1, MLLT10, CELF1, ATP10A, FYN, CBFA2T2, PUM1, COPS2, NIPBL, CLASP1, TOX, TSNARE1, SMAP1, TTC17, GPBP1, GLRX3, ZNF292, PRKCH, XRN1, CCDC91, ASXL1, XPO6, RNGTT, SLFN12L, SPG11, MDM4, SIPA1L1, ZFYVE28, PRDM2, ANKRD36, TFDP2, SP100, ANKRD11, NR1D2, KLRG1, BCL11B, TUT4, PLCL2, ZC3H12D, PAM, PIP4K2A, CASK, TGFBR3, BICRAL, ZNF831, ZMYM2, MAP3K2, ST6GAL1, ARID4B, GPHN, CDKAL1, WDR33, CCND3, RBBP6, VPS53, KIAA1671, ARL15, GPCPD1, STAT5B, USP24, USP46, CERK, BRAF, SKIL, LUC7L3, PRRC2C, SETX, TSHZ2, CUL4A, ATXN2, ERBIN, SIPA1L3, NELL2, SMAD3, STK10, MT-ND6, CDK5RAP2, USP9Y, MT-ND5, RASGRP1, NKTR, NSMCE2, LCOR, SNX25, PIK3CD, CDHR3, CD96, SPIDR, N4BP2L2, FBXW4, CARD11, BANP, UTRN, PPP2R3C, SUN1, USP34, NLRP1, DENND4A, JMJD1C, TARS3, ELF2, FAM199X, ZFC3H1, MAP3K4, TP53BP1, PRRC2B, STIM1, RAPGEF1, CHIC2, PFKFB3, PLEKHA2, PHC3, WAC, WDR70, EXOC6B, RPS6KA3, RBM33, NLRC3, EPS15, HERC1, CAMKMT, SMYD3, PATJ, NEMF, CDK13, P2RY8, OGA, TRIM33, RALGAPA1, UBR2, MYO9A, USP15, MAP2K5, RNF38, INO80D, CDK17, CAMK1D, STK39, DNPEP, TRA2A, FAF1, CAPN7, PPP3CA, RIPOR2, CHD6, CMTM8, MT-ATP6, NAAA, ANKHD1, ARFGEF1, JAZF1, TC2N, DENND1A, ARID1B, MT-CO1, GNB1, INPP5D, RIF1, CCAR1, LEF1, MFSD12, SLCO3A1, PTPN4, RFX3, RABGAP1L, TNRC6C, HECTD4, SETD2, BIRC6, CWF19L2, PLCL1, DIP2B, TAF1, AMBRA1, PPP1R12B, MED15, CSGALNACT1, MAP4K4, PAFAH1B1, ATRX, EDRF1, SLC38A1, HBP1, KANSL1, ATP9B, AFF1, ZZEF1, CHD1, RASA3, UBN2, CELF2, AKAP13, CMIP, RAD51B, RNPEP, TLK1, EXOC4, AHCYL2, RNF149, MAML1, ATOSA, PICALM, BRD10, ITGA4, FYTTD1, ARL17B, ZFAND3, RSF1, TRIP12, TMEM131, RBM25, AEBP2, KMT2A, MTR, USP47, MAPK1, RRAS2, CNOT2, WDFY2, CD6, TRPM7, SUPT3H, ZNF827, MACF1, VPS13B, BBX, TBC1D5, STIM2, UMAD1, MAP3K5, GPM6A, THADA, EML4, MYO5A, MYO1D, CUL3, DGKA, ZNF506, ERC1, NCBP3, TLK2, CAAP1, MT-ND1, AKAP9, ARHGEF3, NCOR1, PIBF1, ANKRD44, SERINC5, MT-ATP8, CNTRL, TCF12, FARS2, AGPAT5, SHISAL2A, PARP12, PTPRJ, VTI1A, SLC16A7, PIGK, KIAA0319L, ITPR2, PCNX2, RPRD2, ZNF124, SMARCC1, EXOC2, TRIM22, KDM5A, PPP1R16B, DUSP16, HERPUD2, MED13L, ANKIB1, APOOL, RANBP9, UHRF2, ABCA7, GRK5, RAB27A, MGAT5, ARRDC2, ANK3, ARHGAP12, CLEC2D, RORA, ARMH3, RICTOR
